Paper: PMC11411004
Source: Rummagene, which extracts columns of genes from supplementary tables. Genes are given as human symbols even where the study used another organism, and not in the table's order.

Column: 253_2024_Article_13302.nxml-Table_1-Genes
Genes (12): HDAC1 HDAC10 HDAC11 HDAC2 HDAC3 HDAC4 HDAC5 HDAC6 HDAC7 HDAC8 HDAC9 TCN1
